Paper: PMC5994033
Gene lists read by software from the paper's tables and supplementary files (Rummagene). Names were converted to human gene symbols, whatever the organism studied; row order is not kept.

Column: 12876_2018_811_MOESM1_ESM.docx-0-Gene_Name
Caption: of cell-cycle-associated genes was derived from the KEGG pathway database (http://www.kegg.jp/kegg/), as previously described [**1**]  Table S1. Gene listed in KEGG cell cycle pathway (hsa04110). Table S2. Comparison of Survival Curves of each cluster by Log-rank (Mantel-Cox) test. Table S3. Comparison of individual gene expressions of each cluster. Table S4. Correlation between Cluster-specific genes expression and tumor stages. (DOCX 24 kb)
Genes (124): ANAPC2, YWHAH, CDK2, ORC3, HDAC1, RB1, CCNE1, TP53, HDAC2, SMC1A, CDC26, TFDP2, MCM2, CDKN1B, CUL1, ZBTB17, MCM5, YWHAZ, CDC14B, ESPL1, CDK1, CDC6, CDC25C, SMC1B, CCND3, YWHAG, CCNA1, YWHAQ, RBL1, GADD45G, CDK7, ANAPC5, TGFB1, E2F1, WEE2, E2F4, CCNB2, MCM6, GSK3B, CCND1, CDKN2D, ORC2, ATM, TTK, WEE1, CCNH, YWHAE, CCND2, CHEK2, CDK6, ORC6, SMC3, ATR, SMAD2, MDM2, PKMYT1, CDKN2A, E2F2, RAD21, PRKDC, CREBBP, ANAPC7, STAG1, MYC, GADD45A, ANAPC11, E2F5, ANAPC13, SMAD3, SMAD4, SFN, MCM3, CCNA2, FZR1, CDC27, CDKN1C, ORC4, CDC16, EP300, CDC23, CCNB1, CDC25A, ORC1, GADD45B, CDC14A, MCM7, CDC45, SKP2, BUB1B, MAD2L2, YWHAB, RBX1, MAD2L1, MCM4, CCNB3, PCNA, CDK4, DBF4, ANAPC1, CDC20, E2F3, PTTG1, TFDP1, STAG2, RBL2, TGFB3, PLK1, CDC7, BUB1, ANAPC10, PTTG2, ANAPC4, ORC5, CDKN2B, CDC25B, BUB3, CDKN2C, CCNE2, CDKN1A, TGFB2, CHEK1, MAD1L1, ABL1, SKP1

Column: 12876_2018_811_MOESM1_ESM.docx-2-Genes
Genes (16): WEE2, CDC14B, CDK7, CDKN2A, HDAC1, TTK, E2F4, ESPL1, CCNE2, YWHAH, CDC25C, SFN, TP53, MCM5, MCM6, CCNE1

Column: 12876_2018_811_MOESM1_ESM.docx-3-Cluster-specifically_expressed_genes
Genes (15): GADD45B, CDC14B, SMAD2, ATR, CDC25C, ATM, RBL2, MCM5, CDC20, ANAPC4, FZR1, ANAPC13, SFN, ESPL1, ORC3
